Source: Rummagene, which extracts columns of genes from supplementary tables. Genes are given as human symbols even where the study used another organism, and not in the table's order.

Genes (9): CYC1 SLN FOXO1 RPLP0 FAS PDK4 SCD CPT1B GAPDH
Column: 11033_2022_Article_7387.nxml--Gene
Caption: and TaqMan Reverse Transcription Reagents using a PerkinElmer Thermal Cycler 9600 (25 °C for **1**)  Forward and reverse primers used for PCRSLNPGC1αFOXO1CYC1CPT1BCD36/FATSCD1FASPDK4RPLP0GAPDH

Paper: PMC9270280
